Source: Rummagene, which extracts columns of genes from supplementary tables. Genes are given as human symbols even where the study used another organism, and not in the table's order.

Genes (6): ANGPTL4 DPP4 FGF21 LECT2 PCSK9 RBP4
Column: fimmu-14-1314123.nxml--Hepatokine
Caption: the common hepatokines with immune regulation functions. Moreover, we provide the detailed information in **Table 1**  Overview of hepatokines that affect immune cells.ccPCSK9HepcidinFGF21AdropinANGPTL4Fetuin ALECT2SepRBP4DPP4

Paper: PMC10754533
